Paper: PMC11995082
Source: Rummagene, which extracts columns of genes from supplementary tables. Genes are given as human symbols even where the study used another organism, and not in the table's order.

Column: main.nxml-Table_1-Gene
Genes (5): ABCG5 ABCG8 CYP7A1 GAPDH NPC1L1
